Paper: PMC4857740
Source: Rummagene, which extracts columns of genes from supplementary tables. Genes are given as human symbols even where the study used another organism, and not in the table's order.

Column: srep25515.nxml--Gene_symbol
Caption: detailed information of the five putative genes and seven putative chemicals is listed in **Tables 3**  The detailed information of five putative genesCXCR3IRF1CDK1GSTP1CDH2
Genes (5): CDH2, CDK1, CXCR3, GSTP1, IRF1
